Paper: PMC1636440
Source: Rummagene, which extracts columns of genes from supplementary tables. Genes are given as human symbols even where the study used another organism, and not in the table's order.

Column: gkl672.nxml--Host_gene_comments
Caption: a total of 54 novel candidates were reported in this study (Tables 1 and **2**)  Novel box H/ACA snoRNA genesYY1AP1EIF4A2EEF1E1LOC441242LOC441241RANBP1ATP2B4JTV1C21orf108GTF2A1CHD3EST clusterMGC23909UBAP2LIARSPARP16BX649060RPL27ACWF19L1AAK1NOL11USP34ASTN2C14orf159ZNF157MAGED4
Genes (21): AAK1 AIMP2 ASTN2 ATP2B4 CHD3 CWF19L1 DGLUCY EEF1E1 EIF4A2 GTF2A1 IARS1 MAGED4 NOL11 PARP16 RANBP1 RPL27A UBAP2L URB1 USP34 YY1AP1 ZNF157
